Gene lists read by software from the paper's tables and supplementary files (Rummagene). Names were converted to human gene symbols, whatever the organism studied; row order is not kept.

Genes (714): A2M, ABLIM3, ABRACL, ACAD10, ACE2, ACP2, ACSS2, ACTBL2, ACTR3B, ACVR1, ADAP1, ADGRG1, AGAP1, AHNAK2, AHRR, AIFM2, ALDH1A3, ALDH5A1, ALOX12B, ALOX5, ALPG, ALPI, ALPP, ANGPTL2, ANKRD10, ANKRD2, ANO2, ANTXR2, ANXA11, AOC1, AP3S1, APOL1, APOL2, APOL3, APOL6, AQP5, ARB2A, AREG, ARHGDIB, ARID3B, ARL14, ARL17A, ARSD, ARSI, ASCL1, ASNS, ASZ1, ATF3, ATOH8, ATP1B3, ATP6V0A4, ATP6V1C2, ATP8B2, B2M, B3GNT3, B3GNT5, B4GALNT2, B4GALT4, B4GALT5, BAG1, BAIAP2L2, BAMBI, BBS1, BDKRB2, BEX1, BICDL1, BMAL2, BMP4, BOLA2-SMG1P6, BOLA2B, BOLA3, BRD8, BTN2A1, BTN2A2, C11orf98, C12orf75, C17orf67, C1QTNF1, C1QTNF6, C5AR1, C5orf15, CACNA2D3, CACNB2, CALHM3, CALHM5, CAMK1D, CAPN5, CAPSL, CASP9, CBR3, CBS, CCDC68, CCL22, CCL28, CCL3L1, CCL3L3, CCL5, CCN3, CCND1, CCNYL1, CD276, CD47, CD68, CDC14A, CDC42EP3, CDCA7L, CDCP1, CDH1, CDH16, CDH5, CDKL1, CDKN2B, CEACAM1, CEBPB, CEMIP, CES3, CFAP68, CFB, CFH, CFI, CGN, CH25H, CHD3, CHEK2, CHGA, CHGB, CHMP1B, CHST11, CHST15, CIMAP1B, CITED4, CLDN1, CLDN4, CLEC2B, CLTCL1, CLTRN, CMKLR2, CMTM4, CNPY4, COL11A1, COL15A1, COL17A1, COL8A1, COL9A3, CPA4, CPNE5, CRB2, CRLF2, CRYBG1, CSAG1, CSAG3, CSF1, CTBS, CTSS, CXCL1, CXCL11, CYB561A3, CYB5B, DAB2, DCAF16, DCLK2, DCN, DCUN1D2, DCUN1D3, DDX60, DDX60L, DENND3, DES, DHX58, DIDO1, DMAP1, DNER, DNMT3L, DR1, DUSP11, DUSP4, DYSF, EBI3, ECM1, EDIL3, EGFR, EGR1, EHD4, EIF3L, EIF4B, EIF5A2, ENOSF1, EPB41L1, EPB41L3, EPCAM, EREG, ETFDH, ETV3, ETV4, ETV5, FABP3, FAM168B, FAM20A, FARP1, FBLN5, FCMR, FGF1, FGF2, FN1, FNDC3A, FOLR3, FOSL1, FOXN1, FOXN4, FST, FSTL4, FUT4, FXYD3, FZD4, GABRE, GAS7, GATA3, GBP1, GBP3, GBP4, GCH1, GCNT3, GDA, GJB5, GKN1, GKN2, GLP2R, GOLGA6L10, GOLGA8A, GPLD1, GPR37, GPRC5C, GREM2, GVQW3, H1-2, H2AC8, H2BC17, H3-3B, HEBP2, HERC5, HERC6, HES4, HIP1R, HIRIP3, HLA-B, HLA-C, HLA-F, HMGA2, HNRNPA0, HP1BP3, HPGD, HSCB, HSH2D, HTR3E, HUNK, HYOU1, ICAM1, ID3, IFI44, IFI44L, IFI6, IFIH1, IFIT1, IFIT2, IFIT3, IFITM2, IFNB1, IFNL1, IFNL2, IFNL3, IFT122, IGFBP5, IGFBP6, IGFL1, IGSF3, IGSF8, IL15, IL18, IL1B, IL27RA, IL2RG, IL32, IL4R, IL6, IL6R, IL7R, INHA, INPP5B, INSM1, IQCJ-SCHIP1, IRAK2, IRF1, IRS1, ISG15, ISG20, ITGA2, ITGA3, ITGA5, ITGB3, ITGB4, ITGB8, ITPR1, ITPRIP, JAG1, JAZF1, JDP2, KANK4, KCND3, KCNK1, KCNK15, KCNK5, KCTD7, KIF5C, KLF4, KLF6, KLHDC7B, KLLN, KRT14, KRT16, KRT17, KRT34, KRT4, LACTB, LAPTM4A, LBH, LCE5A, LCN2, LDLR, LGSN, LHX4, LIPA, LITAF, LOC100653049, LOC107987004, LPL, LRP8, LRRC38, LTK, LYPD3, MAGEA2, MAGEA2B, MAL2, MALL, MAML3, MAMLD1, MAN1A1, MAN2B2, MAP3K8, MAP4K4, MAPKAP1, MARCHF4, MAST4, MB21D2, MCL1, MCM3, MDFI, MEGF9, METTL27, MFSD2A, MGAT2, MICA, MICB, MIIP, MITD1, MMP24, MMP24OS, MMP28, MRC2, MREG, MTARC1, MUC16, MVP, MX2, MXD1, MYEOV, MYH14, MYLK, MYLK3, MYO15B, MYO16, MYO1G, MYOF, MYT1L, NANOS1, NAV2, NCAPD2, NCDN, NCF2, NDRG3, NETO2, NFE2, NFE2L3, NFKBIA, NFKBIE, NFKBIZ, NFRKB, NFU1, NHLRC3, NID2, NLK, NMNAT2, NOCT, NPC1, NPNT, NPR1, NPTN, NPY4R, NPY4R2, NR2F2, NT5DC2, NT5E, NTN1, OAS1, OAS2, OAS3, OASL, OBSL1, OGDHL, OPN3, OSER1, OSMR, OSTM1, OTUD1, OTUD7A, P2RX4, P2RY6, PAG1, PAN2, PAQR5, PARVA, PC, PCDH7, PCK2, PCSK9, PDCL3, PDE7B, PDIA4, PDLIM7, PDPR, PDZD2, PEBP1, PERP, PFN2, PHGDH, PHLPP1, PHYHIP, PI3, PLA2G15, PLAAT2, PLAAT4, PLAUR, PLBD1, PLCG2, PLEKHA4, PLEKHA7, PLEKHG4B, PLXDC2, PLXNA2, PLXNA4, PMAIP1, PNPLA4, PODXL, POU2AF2, PPIC, PPM1K, PPP1R14C, PPP1R3C, PPP1R3E, PPP2R2B, PRDM8, PRELP, PRICKLE1, PRICKLE2, PRKCA, PRKCB, PROCR, PRPF8, PRPH, PRR15, PRR5L, PRRG4, PRSS23, PSCA, PSMA6, PSMB10, PSMB9, PSORS1C1, PTGER4, PTGES, PTGS2, PTPRR, PXK, PZP, RAB27B, RAB43, RAB4A, RAB7B, RAE1, RAET1E, RAET1G, RAET1L, RAP2C, RCN1, RCN2, RELB, RFTN1, RGS20, RGS9, RHEBL1, RHOU, RICTOR, RIGI, RIPOR2, RNF144A, RNF149, RNF150, RNF213, RNLS, ROBO4, RSAD2, RTP4, RXRG, S100A2, S100A8, S100A9, SAA1, SAA2, SAFB2, SAMD4A, SAMD5, SAMD9, SAR1A, SCARA5, SCPEP1, SDC2, SDC4, SDHA, SDR16C5, SECTM1, SEMA3D, SEMA4B, SEMA5A, SERINC2, SERPINA1, SERPINB3, SERPINB7, SERPINE1, SERPINE2, SERPINH1, SERTAD4, SH2B3, SH3BGRL3, SH3BP5, SH3PXD2A, SH3RF3, SHISA4, SHROOM2, SIK2, SIX1, SLC12A7, SLC15A3, SLC16A2, SLC17A5, SLC22A3, SLC22A4, SLC25A22, SLC25A27, SLC26A9, SLC2A13, SLC2A6, SLC31A2, SLC35A3, SLC35D2, SLC38A6, SLC38A7, SLC39A8, SLC3A2, SLC46A3, SLC51B, SLC71A1, SLC7A5, SLC7A8, SLCO2A1, SLF1, SLFN5, SLFNL1, SLIT2, SMIM29, SMURF1, SNTB1, SOD2, SORBS2, SOWAHC, SOX13, SP6, SP8, SPIN3, SPINT2, SPOCK1, SPOCK2, SPRY2, SPRY4, SPRYD7, SQOR, SRGAP3, SSRP1, SSTR1, ST7, STEAP4, STK17A, STRA6, STRIP2, SULT1A2, SUSD2, SVEP1, SYN1, SYNE3, SYPL2, SYT13, SYT4, TACSTD2, TAF8, TAP1, TAPBP, TAPBPL, TBC1D2, TBL1X, TCEAL8, TCF7L1, TCN2, TCTA, TEP1, TFF3, TGFA, TGFBR2, TGIF1, THSD4, TINAGL1, TLN1, TMC8, TMED7, TMEM165, TMEM219, TMEM265, TMEM35B, TMEM38B, TMEM40, TMEM43, TMEM62, TMEM87B, TMEM92, TMT1A, TNF, TNFAIP3, TNFAIP6, TNFRSF10D, TNFRSF21, TNFSF15, TNFSF9, TNIP1, TNNC1, TNNT2, TNS4, TNXB, TOGARAM2, TOX, TP53, TP53INP2, TPBG, TPCN1, TRAF1, TRANK1, TRIM21, TRIM26, TRIM52, TRIM66, TSPAN1, TTC28, TUBA1A, TYMP, TYSND1, UBA7, UBE2L6, UGT1A7, ULK2, UNC13A, UNC5B, UPK3B, USP18, USP2, VMP1, VSIR, VWF, WARS1, WDR25, WNT7A, XBP1, XDH, XKR8, ZBED3, ZC3HAV1, ZDHHC2, ZFHX2, ZFP36, ZFP36L2, ZNF428, ZNF467, ZNF514, ZNF589, ZNF641, ZNF704, ZNFX1, ZXDA, ZXDB
Column: 41467_2026_76862_MOESM5_ESM.xlsx-DEGs_in_NCI-H1688-Unnamed_1

Genes (751): AASS, ABCF2-H2BK1, ABCG1, ABI3BP, ABLIM3, ABTB2, ABTB3, ACKR4, ACOD1, ACOX2, ACSM5, ACTN2, ACVRL1, ACY3, ADA, ADA2, ADAMTS15, ADAMTS8, ADGRE1, ADORA2A, ADPRH, ADRA2B, AFAP1L1, AIM2, AK5, AKAP12, AKAP7, ALDH1A2, ALDH3A1, ALX1, AMOTL2, AMPH, ANKRD1, ANKRD22, ANKRD45, ANXA2R, AOX1, APOBEC3D, APOBEC3F, APOBEC3G, APOBEC3H, APOL1, APOL2, APOL3, APOL4, APOL6, AQP8, AQP9, ARAP2, ARHGAP24, ARHGAP39, ARID5B, ARL14EPL, ARPIN-AP3S2, ASCL2, ASGR2, ATP6V1C2, AURKC, B3GALT4, BACE2, BANK1, BATF2, BATF3, BCL2L15, BIK, BIN1, BLNK, BLZF1, BMAL2, BMP10, BMP4, BRIP1, BST2, BTN3A3, C14orf132, C17orf67, C19orf38, C1QA, C1QB, C1QC, C1QTNF4, C1R, C1S, C2, C3orf80, C4orf33, C9, CALHM6, CALML6, CALN1, CAMK4, CARD10, CARD16, CASK, CASP1, CASP10, CASP3, CASP5, CAVIN1, CBLN3, CCL1, CCL2, CCL23, CCL24, CCL3, CCL4, CCL4L2, CCL5, CCL7, CCL8, CCNA1, CCR7, CD24, CD274, CD300LB, CD38, CD40, CD47, CD48, CD5L, CD69, CD7, CD70, CD74, CD80, CDH1, CDKL2, CELA1, CEP83, CERKL, CFAP69, CFB, CGN, CHGB, CHI3L2, CHN2, CHRM3, CHRNB1, CIITA, CIMAP1B, CKB, CKMT1B, CLDN23, CLDN4, CLDN9, CLEC4E, CLMB, CMPK2, CMTR1, CNR1, CNTN4, CNTNAP1, COL12A1, COL15A1, COL1A2, COL4A2, COL5A2, COXFA4L3, CPXM1, CRAMP1, CREM, CRHR2, CRISPLD1, CSAG3, CSF2RB, CSF3, CSPG4, CTSS, CUBN, CUX2, CXADR, CXCL1, CXCL10, CXCL11, CXCL12, CXCL13, CXCL9, CYP2C19, CYP2J2, CYP7A1, CYP7B1, DAPP1, DAZL, DCDC2, DDX60, DEFB1, DES, DET1, DHX58, DLL4, DMBT1, DMBX1, DNAAF1, DNAI3, DNM1, DOCK3, DOP1A, DPEP2, DPP10, DRAM1, DTX3L, DUSP15, DUSP16, EBF4, EBI3, EDARADD, EDN1, EFR3B, EHF, EIF2AK2, ELAVL4, ELOVL3, ELOVL7, ENDOD1, ENPP2, EPCAM, EPGN, EPHA2, EPHA7, EPS8L3, EPSTI1, ESRP1, ETV4, ETV7, EXOC3L1, EXOC3L4, FABP4, FAM135B, FAM169A, FAM177A1, FAM184B, FAM227A, FAS, FAXDC2, FBP1, FBXO39, FBXO6, FCRL1, FEZ1, FFAR2, FFAR3, FGD2, FGD5, FGL1, FKBP10, FLT1, FOXA1, FPR2, FRMD3, FRMD4A, FST, FXYD2, FXYD6, GAB1, GABRA1, GABRB2, GALNT18, GALNT9, GALR1, GAS2L3, GBP1, GBP2, GBP3, GBP4, GBP5, GCA, GCH1, GCNA, GCNT2, GCNT4, GFRA2, GGT5, GIMAP2, GIMAP4, GIMAP5, GIMAP6, GIMAP8, GJD3, GK, GLI3, GLUL, GMPR, GP1BA, GPC5, GPD1, GPR141, GPR158, GPR34, GPR82, GPR85, GPRC5B, GRAMD1B, GREB1L, GRIN3A, GRIP2, GSC, GUCY1A1, H1-0, H4C6, HAPLN3, HCAR2, HCAR3, HCK, HELB, HELZ2, HERC5, HERC6, HESX1, HGD, HIVEP2, HLA-DMA, HLA-DMB, HLA-DPA1, HLA-DPB1, HLA-DQA1, HLA-DQB1, HLA-DRA, HLA-DRB1, HLA-DRB5, HMCN1, HPD, HPSE, HSD11B1, HSH2D, HSPA12A, HTRA1, ICOSLG, IDO1, IDO2, IFI16, IFI27, IFI35, IFI44, IFI44L, IFI6, IFIH1, IFIT1, IFIT2, IFIT3, IFIT5, IFITM1, IFITM2, IFITM3, IGF2BP3, IGFBP4, IGFLR1, IGFN1, IGSF1, IL10RA, IL12A, IL15, IL15RA, IL17D, IL18BP, IL32, IL3RA, IL4I1, IL6, IL7, ILDR1, INSM2, IPO4, IRF1, IRF4, IRF7, ISG15, ISG20, ISM1, ITGA1, ITGA10, ITGAV, ITGB6, ITIH4, JADE2, JAK2, KAZN, KCNG3, KCNH2, KCNH3, KCNJ1, KCNJ5, KDM4D, KDM6A, KHDRBS2, KIAA0040, KIAA0408, KIAA0753, KIAA1217, KIR2DL4, KIRREL1, KLHL11, KLHL38, KLK10, KRT19, KYNU, LAMP3, LAP3, LASP1NB, LGALS3BP, LGALS8, LGMN, LHFPL1, LHX1, LIFR, LILRA5, LILRA6, LILRB2, LILRB3, LIMK2, LIPE, LONRF2, LOXL4, LPAR1, LRFN5, LRIG3, LRIT3, LRRC32, LSR, LTBP2, LUM, LY6E, LYN, LYPD5, LZTS3, MAP1LC3C, MAP2, MAPK8IP2, MARCKS, MARCO, MB21D2, MCOLN2, MCUB, MEFV, MEX3A, MFNG, MICB, MISP, MLKL, MMP12, MMP13, MMP25, MNDA, MOV10, MPDZ, MPEG1, MPP4, MT1E, MT1F, MT1X, MT2A, MTCL3, MTUS1, MX1, MX2, MXD1, MYO1G, MYPN, MYZAP, NAV3, NCOA7, NEB, NEURL3, NEXN, NKAIN1, NKX2-2, NME8, NMUR1, NOD2, NPIPB11, NPIPB12, NPIPB5, NR4A3, NR5A2, NRG2, NRN1, NRSN1, NT5C1A, NT5C3A, NT5DC2, NTNG2, NTSR1, NUB1, NUPR1, OAS1, OAS2, OAS3, OASL, OOSP1, OPTN, OR13A1, OSBP2, OSR2, OTOF, P2RX7, P2RY6, PAQR5, PARM1, PARP10, PARP12, PARP14, PARP9, PATJ, PAX5, PCDH17, PCDH9, PCDHAC2, PCDHGB6, PCDHGC5, PDCD1LG2, PDE3A, PDE4B, PDGFRL, PEG10, PELI1, PEX5L, PGAP1, PGR, PHACTR3, PHLDB2, PHTF2, PILRA, PIM2, PKD2, PKD2L1, PKIG, PLA2G2C, PLAAT4, PLAT, PLEKHA1, PLEKHA4, PLEKHG5, PLEKHN1, PLS3, PLSCR1, PLSCR4, PMFBP1, PML, POGLUT1, PPARG, PPARGC1A, PPM1K, PPP1R1A, PRICKLE1, PRICKLE4, PRKCE, PROX1, PRR32, PRRG1, PRRG4, PSMB9, PSTPIP2, PTAFR, PTGES, PTGFRN, PTGIR, PTGS2, PTHLH, PTPRU, PXDC1, PXYLP1, PYHIN1, PYROXD2, RAB20, RADIL, RADX, RARRES1, RASGEF1C, RASSF10, RBM43, REEP2, RFLNB, RFPL2, RGL1, RGMB, RHEBL1, RHEX, RHOV, RIGI, RIMKLA, RIPOR2, RNF128, RNF144A, RNF144B, RNF19B, RNF213, RPA4, RRAD, RSAD2, RTP4, RUBCN, RUFY4, RXFP1, RYR3, S100A5, SAA1, SAA2, SAMD9, SAMD9L, SAMSN1, SAPCD1, SCAI, SCARF1, SCG3, SCIMP, SCML2, SCRN1, SDS, SECTM1, SEMA4A, SEPTIN3, SEPTIN4, SERPINA1, SERPINB7, SERPING1, SFRP1, SFRP2, SHANK3, SHC3, SIGLEC1, SIGLEC14, SIM1, SIX1, SLAMF7, SLC12A7, SLC15A3, SLC18A1, SLC20A1, SLC2A6, SLC30A4-AS1, SLC35F1, SLC36A1, SLC37A1, SLC44A5, SLC71A1, SLC9C2, SLITRK2, SMAD9, SMCO2, SMPD3, SNX10, SNX7, SOBP, SOCS3, SOD2, SORL1, SP110, SPARC, SPARCL1, SPATA31F3, SPATS1, SPDYA, SPOCK1, SPRR2A, SPX, SSTR2, ST8SIA1, STAG3, STAMBPL1, STAP1, STAT1, STAT2, STAT4, STC1, STEAP2, STIMATE-MUSTN1, STKLD1, STX11, SULF1, SV2A, SYCP1, SYNPO2, SYT1, TAC4, TACSTD2, TAP1, TAP2, TBX3, TCF24, TCF7L1, TDG, TDRD7, TEX15, TF, TGFBR1, TICAM2, TLR3, TLR7, TLR8, TMEM132E, TMEM140, TMEM171, TMEM229B, TMEM268, TMOD2, TMPRSS13, TNF, TNFAIP3, TNFAIP6, TNFAIP8, TNFRSF10D, TNFSF10, TNFSF13B, TNFSF15, TNK2, TOGARAM2, TRAF1, TRAFD1, TRANK1, TRDN, TRIM2, TRIM22, TRIM25, TRIM34, TRIM38, TRIM69, TRPM3, TSPAN1, TTC39A, TUFT1, TYMP, UBA7, UBE2L6, UBE2Z, UBXN10, USP18, VCAM1, VEGFC, VGLL2, VIL1, VLDLR, VN1R1, VSIG4, VSTM4, VWF, WARS1, WIPF3, XAF1, XRN1, XYLT1, ZBED3, ZBP1, ZFPM2, ZMYND15, ZNF273, ZNF589, ZNF683, ZNF696, ZNF704, ZNF763, ZNF891, ZSWIM5
Column: 41467_2026_76862_MOESM7_ESM.xlsx-Supplementary_Fig_7-Supplementary_Fig_7a

Paper: PMC13594258
